Paper: PMC5836539 (part 9 of 13)
Source: Rummagene, which extracts columns of genes from supplementary tables. Genes are given as human symbols even where the study used another organism, and not in the table's order.

Column: MSB-14-e7858-s005.xlsx-28_Hsp90ivsCTL-Gene_names
Caption: ~7,000 proteins and ~15,500 phosphosites with a localization probability > 0.75 (Dataset EV2 and **EV3**)  Dataset EV3  Click here for additional data file
Genes (847): AAK1, ABCC4, ABCC5, ABCF1, ABI1, ABI2, ABLIM3, ACACA, ACIN1, ACLY, ACOX1, ACSS2, ADAM17, ADD1, ADD3, ADGRG1, ADGRL2, ADNP, AFF4, AGFG1, AHCTF1, AHNAK, AHNAK2, AIFM1, AKAP1, AKAP11, AKAP12, AKAP13, AKAP8L, ALDOA, ALKBH5, AMOT, AMPD2, ANAPC1, ANK2, ANKIB1, ANKRD13D, ANKRD17, ANKS1A, AP3B2, APBB2, APPL1, ARFGAP1, ARFGAP2, ARFGAP3, ARFGEF1, ARFGEF2, ARGLU1, ARHGAP17, ARHGAP25, ARHGAP29, ARHGAP31, ARHGAP32, ARHGAP35, ARHGAP5, ARHGDIA, ARHGEF11, ARHGEF12, ARHGEF17, ARHGEF18, ARHGEF2, ARHGEF40, ARID1A, ARK2N, ARMCX3, ARPC1B, ARRB1, ASAP1, ASF1A, ATF7IP, ATG2B, ATG9A, ATL1, ATP10A, ATP11C, ATP2A2, ATP7A, ATRX, ATXN2, ATXN2L, BACC1, BAG3, BAIAP2, BAZ2A, BBX, BCL2L13, BCL7B, BCL9, BCL9L, BDP1, BIN1, BIRC6, BIRC7, BLOC1S3, BNC2, BNIP3L, BRD1, BRD2, BRD4, BSDC1, BYSL, C17orf75, C2CD5, CAD, CALU, CAMK2D, CAMSAP1, CARMIL1, CASC3, CASKIN2, CAV1, CAVIN3, CC2D1A, CCDC86, CCDC9, CCM2, CCNL1, CCNYL1, CD2AP, CD2BP2, CDC42EP4, CDCA3, CDK12, CDK13, CDKN1B, CDS2, CENPB, CENPU, CEP131, CEP170, CEP170B, CEP192, CEP250, CEP43, CHAMP1, CHD1, CHD3, CHD4, CHD7, CHD9, CHEK2, CHM, CHMP2B, CHMP7, CIC, CLASP1, CLASP2, CLCC1, CLCN7, CLIP1, CLIP4, CLMN, CLTA, CNOT12, CNOT4, CNP, COBLL1, COG4, COPA, COPE, CRTC3, CRYBG3, CTTN, CTTNBP2, CUL4A, CUL4B, CUX1, DAAM2, DAXX, DBNL, DDX21, DDX24, DDX42, DDX47, DDX51, DENND2B, DENND4A, DENND4C, DFFA, DGCR8, DHX16, DIDO1, DNAJA1, DNAJC2, DNAJC9, DNM1L, DOCK10, DOCK5, DOCK7, DSTN, DVL3, DYNC1I2, DYNC1LI1, DYNC1LI2, EEF1B2, EEIG2, EFHD2, EHBP1, EHBP1L1, EIF2A, EIF2S2, EIF3B, EIF4B, EIF4ENIF1, EIF4G3, ELL, EMD, ENAH, ENO1, ENTREP1, EP300, EPB41L1, EPB41L2, EPB41L3, EPS15, EPS15L1, ERAL1, ERBB3, ERCC5, ERCC6L, ESF1, ESYT2, ETS1, ETV6, EVA1A, EVI5, EXOC6, F11R, FAM114A1, FAM117B, FAM53C, FANCD2, FARP1, FARP2, FASN, FBXW8, FCHO2, FIP1L1, FKBP15, FLCN, FLNA, FLNB, FMN1, FMN2, FNBP1L, FOXD3, FOXK1, FOXK2, FOXO3, FRMD4A, FRMD6, FRYL, FTSJ3, FYTTD1, GAB1, GAPDH, GAREM1, GARRE1, GATAD2B, GBF1, GIGYF2, GIT1, GLCCI1, GNL1, GOLGA3, GON4L, GPALPP1, GPATCH8, GPI, GTF2F1, GTF3C1, GTF3C2, GTF3C3, GTF3C4, GTPBP1, GZF1, HCFC1, HDGF, HEXIM2, HIP1, HIRIP3, HMOX1, HNRNPDL, HNRNPM, HOMER3, HORMAD1, HSF1, HSP90AA1, HSPA4, HSPB1, HTATSF1, HTT, HUWE1, ICE1, IFNAR1, IFT43, IFT54, IGF2BP2, IGF2R, IL16, IL1RAP, ILF3, IMPDH2, INO80B, IQSEC1, IQSEC2, IRF2BPL, IRF3, IRS2, ITFG2, ITPKB, ITPRID2, ITSN1, IVD, IWS1, JAKMIP2, JMY, JOSD1, JPH1, JPT1, KANK2, KANSL1, KCNAB2, KCTD1, KIAA0930, KIDINS220, KIF1B, KIF23, KIRREL1, KLC1, KLC4, KMT2C, KPNA3, KRI1, KTN1, L1CAM, L3MBTL3, LARP1, LARP4, LARP7, LDHB, LENG1, LEO1, LIG1, LIMA1, LIMCH1, LIMD1, LMF2, LMNA, LMO7, LRCH4, LRRFIP1, LSM14A, LUC7L3, LYSMD2, LYST, LZTS1, MACF1, MAGEA4, MAP1A, MAP1B, MAP1S, MAP2K2, MAP3K11, MAP3K2, MAP4, MAP4K4, MAP4K5, MAP7D1, MAPK1, MARCKS, MARCKSL1, MARF1, MARK2, MARK3, MAST4, MAVS, MCAM, MCM2, MCM3, MDC1, MED8, MEF2A, MEF2D, METTL22, MEX3C, MFF, MGRN1, MICAL1, MICAL3, MICALL1, MINK1, MITF, MLANA, MME, MOCOS, MON1B, MORC2, MPDZ, MPLKIP, MPRIP, MPZL1, MREG, MRGBP, MRPL37, MRPS18B, MSANTD3, MSH6, MTCL1, MTFR1, MTFR1L, MTMR3, MTSS2, MXRA7, MYBBP1A, MYCBP2, MYEF2, MYH14, MYH9, MYLK, MYO18A, MYO9B, MYSM1, NAB2, NADK, NAF1, NAGK, NAP1L4, NAV1, NAV3, NBN, NCBP1, NCKAP5L, NCOA2, NCOA3, NCOA7, NCOR2, NDE1, NDRG1, NEDD4L, NEK1, NELFE, NF1, NF2, NFIC, NHSL1, NHSL3, NIBAN1, NIBAN2, NIPBL, NKAP, NKTR, NOP2, NOP58, NRBP1, NSD1, NSFL1C, NSRP1, NUCKS1, NUCLEOLIN, NUFIP2, NUMB, NUP155, NUP214, NUP98, OARD1, OGFR, OSBP, OSBPL3, OSTM1, OTUD3, OTUD4, PABIR2, PACS2, PACSIN3, PAK1, PAK4, PALM2AKAP2, PAM, PARD3, PATL1, PAXBP1, PAXX, PCDH7, PCDHGC3, PCM1, PCNT, PCYT1A, PDE1C, PDE4D, PDHA1, PEA15, PEAK1, PEBP1, PEX1, PEX14, PFKFB3, PGK1, PHACTR4, PHF6, PHIP, PHKA2, PHLDB1, PHRF1, PI4K2A, PIGB, PIK3C2A, PJA2, PKM, PKP4, PLCB3, PLEC, PLEKHA1, PLEKHA2, PLEKHA4, PLEKHA5, PLEKHA7, PLEKHF1, PLEKHG3, PLEKHM3, PLXNB2, PLXNC1, PML, POGZ, POLR1G, POLR3E, PPFIBP1, PPFIBP2, PPP1R12A, PPP1R18, PPP1R3D, PPP4R2, PPP4R3A, PRICKLE2, PRKAB1, PRKAR1A, PRKAR1B, PRKD1, PRKD3, PRKRA, PRP4K, PRPF31, PRR12, PRRC2A, PRRC2B, PRRC2C, PSEN2, PSMC3, PSMD1, PSMD2, PTDSS1, PTDSS2, PTMA, PTPN12, PXN, R3HDM2, RAB11FIP1, RAB11FIP2, RAB11FIP5, RAB14, RAB32, RAB34, RAB3GAP1, RABGAP1, RABL6, RAD18, RAD23B, RAD50, RAI1, RALBP1, RALGAPA1, RALGAPA2, RANBP1, RANBP10, RANBP2, RANBP3, RAP1GAP, RAPGEF1, RAPH1, RB1, RB1CC1, RBL2, RBM14, RBM15B, RBM25, RBM6, RBM8A, RBSN, RELCH, REPS1, RERE, RETREG2, RETREG3, RGL3, RICTOR, RIPK2, RIPOR2, RMDN3, RNF113A, RNF213, RO60, ROBO1, RPL23A, RPLP2, RPRD2, RPS6KA1, RPS6KA3, RPS6KC1, RPS8, RPTOR, RRP1B, RSRC2, RTN3, RTN4, RUNX3, SAFB, SARS2, SASH1, SCAF1, SCAF11, SCAMP2, SCAP, SCARF2, SCD, SCRIB, SDCBP, SEC16A, SEC23IP, SENP3, SENP6, SEPTIN9, SF3B1, SF3B2, SGTA, SH2B1, SH2D4A, SH3BP4, SH3BP5L, SH3KBP1, SH3PXD2A, SH3PXD2B, SHTN1, SIPA1L1, SIPA1L2, SLC12A6, SLC16A1, SLC1A4, SLC20A1, SLC2A13, SLC35B2, SLC35F6, SLC35H1, SLC4A1AP, SLC4A2, SLC4A7, SLC7A6OS, SLC9A1, SLK, SLTM, SMAP2, SMARCC1, SMARCC2, SMC4, SMN1, SNIP1, SNRK, SNRNP70, SNTB2, SNX16, SNX27, SORBS1, SORBS2, SORBS3, SOS1, SOX10, SOX6, SP100, SPAG9, SPAST, SPATS2L, SPEN, SPG21, SPINDOC, SPR, SPRY2, SPRY4, SPTAN1, SPTBN1, SQSTM1, SRGAP2, SRPK2, SRRM1, SRRM2, SRRT, SSH2, STARD3NL, STIM1, STK10, STK17A, STK3, STOML2, STRIP1, STRIP2, STRN3, STUB1, STX6, STX7, STXBP5, SUB1, SVIL, SYNE2, SYNM, SYNRG, SYTL2, TALDO1, TAMALIN, TANC1, TAOK3, TARS1, TBC1D10B, TBC1D2B, TBC1D4, TBC1D5, TBC1D9B, TCEAL4, TCOF1, TEPSIN, TERF2, TESK2, TFAP2A, TFDP1, TGFB1I1, THOC2, THRAP3, TIAM1, TJAP1, TJP1, TJP2, TK1, TKT, TLE3, TLN1, TLN2, TMBIM1, TMCC1, TMEM115, TMEM131, TMEM179B, TMEM192, TMEM51, TMEM94, TMF1, TMPO, TNS1, TNS2, TNS3, TOE1, TOP2A, TOP2B, TOR1AIP1, TP53BP1, TP53BP2, TPD52L1, TPD52L2, TPI1, TRAFD1, TRAK1, TRAPPC8, TRAPPC9, TRIM2, TRIM37, TRIO, TRIP10, TRIP12, TRIT1, TRPS1, TRPT1, TRPV2, TSC22D4, TSLIG2, TTC14, TTC28, TXLNA, UBA1, UBE2J1, UBR4, UBR5, UBXN7, UCKL1, UFD1, UGP2, ULK1, UPF3B, UPP1, USP15, USP20, USP47, USP7, UTP18, UTP20, UTP3, VAMP8, VAPB, VCL, VDAC1, VDAC2, VIM, VPS13D, WAPL, WARS1, WASHC2C, WBP11, WDR26, WDR33, WDR75, WNK1, XRCC6, YAP1, YJU2B, YTHDF2, ZBTB21, ZBTB7A, ZC3H11A, ZC3H13, ZC3H4, ZC3HAV1, ZC3HC1, ZDHHC18, ZEB2, ZFP91, ZFR, ZKSCAN1, ZMYM4, ZMYND8, ZNF106, ZNF148, ZNF318, ZNF358, ZNF385A, ZNF446, ZNF516, ZNF579, ZNF609, ZNF704, ZNF768, ZYX, ZZEF1

Column: MSB-14-e7858-s005.xlsx-28_Hsp90ivsCTL-Gene_names_1
Caption: ~7,000 proteins and ~15,500 phosphosites with a localization probability > 0.75 (Dataset EV2 and **EV3**)  Dataset EV3  Click here for additional data file
Genes (866): AAK1, ABCC4, ABCC5, ABCF1, ABI1, ABI2, ABLIM3, ACACA, ACIN1, ACLY, ACOX1, ACSS2, ADAM17, ADD1, ADD3, ADGRG1, ADGRL2, ADNP, AFF4, AGFG1, AHCTF1, AHNAK, AHNAK2, AIFM1, AKAP1, AKAP11, AKAP12, AKAP13, AKAP8L, ALDOA, ALKBH5, AMOT, AMPD2, ANAPC1, ANK2, ANKIB1, ANKRD13D, ANKRD17, ANKS1A, ANXA2, AP3B2, APBB2, APPL1, ARFGAP1, ARFGAP2, ARFGAP3, ARFGEF1, ARFGEF2, ARGLU1, ARHGAP17, ARHGAP25, ARHGAP29, ARHGAP31, ARHGAP32, ARHGAP35, ARHGAP5, ARHGDIA, ARHGEF11, ARHGEF12, ARHGEF17, ARHGEF18, ARHGEF2, ARHGEF40, ARHGEF7, ARID1A, ARK2N, ARMCX3, ARPC1B, ARRB1, ASAP1, ASF1A, ATF7IP, ATG2B, ATG9A, ATL1, ATP10A, ATP11C, ATP2A2, ATP7A, ATRX, ATXN2, ATXN2L, BACC1, BAG3, BAIAP2, BAZ2A, BBX, BCL2L13, BCL7B, BCL9, BCL9L, BDP1, BIN1, BIRC6, BIRC7, BLOC1S3, BMP2K, BNC2, BNIP3L, BRD1, BRD2, BRD4, BSDC1, BYSL, C17orf75, C2CD5, CAD, CALU, CAMK2D, CAMSAP1, CARMIL1, CASC3, CASKIN2, CAV1, CAVIN3, CC2D1A, CCDC86, CCDC9, CCM2, CCNL1, CCNYL1, CD2AP, CD2BP2, CDC42EP4, CDCA3, CDK11B, CDK12, CDK13, CDKN1B, CDS2, CENPB, CENPU, CEP131, CEP170, CEP170B, CEP192, CEP250, CEP43, CHAMP1, CHD1, CHD3, CHD4, CHD7, CHD9, CHEK2, CHM, CHMP2B, CHMP7, CIC, CLASP1, CLASP2, CLCC1, CLCN7, CLIP1, CLIP4, CLMN, CLTA, CNOT12, CNOT4, CNP, COBLL1, COG4, COPA, COPE, CRTC3, CRYBG3, CTTN, CTTNBP2, CUL4A, CUL4B, CUX1, DAAM2, DAXX, DBNL, DDX21, DDX24, DDX42, DDX47, DDX51, DENND2B, DENND4A, DENND4C, DFFA, DGCR8, DHX16, DIDO1, DNAJA1, DNAJC2, DNAJC9, DNM1L, DOCK10, DOCK5, DOCK7, DSTN, DVL3, DYNC1I2, DYNC1LI1, DYNC1LI2, DYRK1A, EEF1B2, EEIG2, EFHD2, EHBP1, EHBP1L1, EIF2A, EIF2S2, EIF3B, EIF3C, EIF4B, EIF4ENIF1, EIF4G3, ELL, EMD, ENAH, ENO1, ENSA, ENTREP1, EP300, EPB41L1, EPB41L2, EPB41L3, EPS15, EPS15L1, ERAL1, ERBB3, ERCC5, ERCC6L, ESF1, ESYT2, ETS1, ETV6, EVA1A, EVI5, EXOC6, F11R, FAM114A1, FAM117B, FAM120A, FAM53C, FANCD2, FARP1, FARP2, FASN, FBXW8, FCHO2, FIP1L1, FKBP15, FLCN, FLNA, FLNB, FMN1, FMN2, FNBP1L, FOXD3, FOXK1, FOXK2, FOXO3, FRMD4A, FRMD6, FRYL, FTSJ3, FYTTD1, GAB1, GAPDH, GAREM1, GARRE1, GATAD2B, GBF1, GIGYF2, GIT1, GLCCI1, GNL1, GOLGA3, GON4L, GPALPP1, GPATCH8, GPI, GTF2F1, GTF3C1, GTF3C2, GTF3C3, GTF3C4, GTPBP1, GZF1, HCFC1, HDGF, HEXIM2, HIP1, HIRIP3, HMOX1, HNRNPDL, HNRNPH1, HNRNPM, HOMER3, HORMAD1, HSF1, HSP90AA1, HSPA1B, HSPA4, HSPB1, HTATSF1, HTT, HUWE1, ICE1, IFNAR1, IFT43, IFT54, IGF2BP2, IGF2R, IL16, IL1RAP, ILF3, IMPDH2, INO80B, IQSEC1, IQSEC2, IRF2BPL, IRF3, IRS2, ITFG2, ITPKB, ITPRID2, ITSN1, IVD, IWS1, JAKMIP2, JMY, JOSD1, JPH1, JPT1, KANK2, KANSL1, KCNAB2, KCTD1, KIAA0930, KIDINS220, KIF1B, KIF23, KIRREL1, KLC1, KLC4, KMT2C, KPNA3, KRI1, KTN1, L1CAM, L3MBTL3, LARP1, LARP4, LARP7, LDHB, LENG1, LEO1, LIG1, LIMA1, LIMCH1, LIMD1, LMF2, LMNA, LMO7, LRCH4, LRRFIP1, LSM14A, LUC7L3, LYSMD2, LYST, LZTS1, MACF1, MAGEA4, MAP1A, MAP1B, MAP1S, MAP2K2, MAP3K11, MAP3K2, MAP4, MAP4K4, MAP4K5, MAP7D1, MAPK1, MARCKS, MARCKSL1, MARF1, MARK2, MARK3, MAST4, MAVS, MCAM, MCM2, MCM3, MDC1, MED8, MEF2A, MEF2D, METTL22, MEX3C, MFF, MGRN1, MICAL1, MICAL3, MICALL1, MINK1, MITF, MLANA, MME, MOCOS, MON1B, MORC2, MPDZ, MPLKIP, MPRIP, MPZL1, MREG, MRGBP, MRPL37, MRPS18B, MSANTD3, MSH6, MTCL1, MTFR1, MTFR1L, MTMR3, MTSS2, MXRA7, MYBBP1A, MYCBP2, MYEF2, MYH14, MYH9, MYLK, MYO18A, MYO9B, MYSM1, NAB2, NADK, NAF1, NAGK, NAP1L4, NAV1, NAV3, NBN, NCBP1, NCKAP5L, NCOA2, NCOA3, NCOA7, NCOR2, NDE1, NDRG1, NEDD4L, NEK1, NELFE, NF1, NF2, NFIC, NHSL1, NHSL3, NIBAN1, NIBAN2, NIPBL, NKAP, NKTR, NME2, NOP2, NOP58, NRBP1, NSD1, NSFL1C, NSRP1, NUCKS1, NUCLEOLIN, NUFIP2, NUMB, NUP155, NUP214, NUP98, OARD1, OGFR, OSBP, OSBPL3, OSTM1, OTUD3, OTUD4, PABIR2, PACS2, PACSIN3, PAK1, PAK4, PALM2AKAP2, PAM, PARD3, PATL1, PAXBP1, PAXX, PCDH7, PCDHGC3, PCM1, PCNT, PCYT1A, PDE1C, PDE4D, PDHA1, PEA15, PEAK1, PEBP1, PEX1, PEX14, PFKFB3, PGK1, PHACTR4, PHF6, PHIP, PHKA2, PHLDB1, PHRF1, PI4K2A, PIGB, PIK3C2A, PJA2, PKM, PKP4, PLCB3, PLEC, PLEKHA1, PLEKHA2, PLEKHA4, PLEKHA5, PLEKHA7, PLEKHF1, PLEKHG3, PLEKHM3, PLXNB2, PLXNC1, PML, POGZ, POLR1G, POLR3E, PPFIBP1, PPFIBP2, PPP1R12A, PPP1R18, PPP1R3D, PPP4R2, PPP4R3A, PRICKLE2, PRKAB1, PRKACA, PRKAR1A, PRKAR1B, PRKCA, PRKD1, PRKD3, PRKRA, PRP4K, PRPF31, PRR12, PRRC2A, PRRC2B, PRRC2C, PSEN2, PSMC3, PSMD1, PSMD2, PTDSS1, PTDSS2, PTMA, PTPN12, PXN, R3HDM2, RAB11FIP1, RAB11FIP2, RAB11FIP5, RAB14, RAB32, RAB34, RAB3GAP1, RABGAP1, RABL6, RAD18, RAD23B, RAD50, RAI1, RALBP1, RALGAPA1, RALGAPA2, RANBP1, RANBP10, RANBP2, RANBP3, RAP1GAP, RAPGEF1, RAPH1, RB1, RB1CC1, RBL2, RBM14, RBM15B, RBM25, RBM6, RBM8A, RBSN, RELCH, REPS1, RERE, RETREG2, RETREG3, RGL3, RICTOR, RIPK2, RIPOR2, RMDN3, RNF113A, RNF213, RO60, ROBO1, RPL23A, RPLP2, RPRD2, RPS6KA1, RPS6KA3, RPS6KC1, RPS8, RPTOR, RRP1B, RSRC2, RTN3, RTN4, RUNX3, SAFB, SARS2, SASH1, SCAF1, SCAF11, SCAMP2, SCAP, SCARF2, SCD, SCRIB, SDCBP, SEC16A, SEC23IP, SENP3, SENP6, SEPTIN9, SF3B1, SF3B2, SGTA, SH2B1, SH2D4A, SH3BP4, SH3BP5L, SH3KBP1, SH3PXD2A, SH3PXD2B, SHTN1, SIPA1L1, SIPA1L2, SLC12A6, SLC16A1, SLC1A4, SLC20A1, SLC2A13, SLC35B2, SLC35F6, SLC35H1, SLC4A1AP, SLC4A2, SLC4A7, SLC7A6OS, SLC9A1, SLK, SLTM, SMAP2, SMARCC1, SMARCC2, SMC4, SMN1, SNIP1, SNRK, SNRNP70, SNTB2, SNX16, SNX27, SORBS1, SORBS2, SORBS3, SOS1, SOX10, SOX5, SOX6, SP100, SPAG9, SPAST, SPATS2L, SPEN, SPG21, SPINDOC, SPR, SPRR2D, SPRY2, SPRY4, SPTAN1, SPTBN1, SQSTM1, SRGAP2, SRPK2, SRRM1, SRRM2, SRRT, SSH2, ST13, STARD3NL, STIM1, STK10, STK17A, STK3, STMN1, STOML2, STRIP1, STRIP2, STRN3, STUB1, STX6, STX7, STXBP5, SUB1, SVIL, SYNE2, SYNM, SYNRG, SYTL2, TALDO1, TAMALIN, TANC1, TAOK3, TARS1, TBC1D10B, TBC1D2B, TBC1D4, TBC1D5, TBC1D9B, TCEAL4, TCOF1, TEPSIN, TERF2, TESK2, TFAP2A, TFDP1, TGFB1I1, THOC2, THRAP3, TIAM1, TJAP1, TJP1, TJP2, TK1, TKT, TLE3, TLN1, TLN2, TMBIM1, TMCC1, TMEM115, TMEM131, TMEM179B, TMEM192, TMEM51, TMEM94, TMF1, TMPO, TNS1, TNS2, TNS3, TOE1, TOP2A, TOP2B, TOR1AIP1, TP53BP1, TP53BP2, TPD52L1, TPD52L2, TPI1, TRAFD1, TRAK1, TRAPPC8, TRAPPC9, TRIM2, TRIM37, TRIO, TRIP10, TRIP12, TRIT1, TRPS1, TRPT1, TRPV2, TSC22D4, TSLIG2, TTC14, TTC28, TUBA1B, TUBB4A, TXLNA, UBA1, UBE2J1, UBR4, UBR5, UBXN7, UCKL1, UFD1, UGP2, ULK1, UPF3B, UPP1, USP15, USP20, USP47, USP7, UTP18, UTP20, UTP3, VAMP8, VAPB, VCL, VDAC1, VDAC2, VIM, VPS13D, WAPL, WARS1, WASHC2C, WBP11, WDR26, WDR33, WDR75, WNK1, XRCC6, YAP1, YJU2B, YTHDF2, ZBTB21, ZBTB7A, ZC3H11A, ZC3H13, ZC3H4, ZC3HAV1, ZC3HC1, ZDHHC18, ZEB2, ZFP91, ZFR, ZKSCAN1, ZMYM4, ZMYND8, ZNF106, ZNF148, ZNF318, ZNF358, ZNF385A, ZNF446, ZNF516, ZNF579, ZNF609, ZNF704, ZNF768, ZYX, ZZEF1

Column: MSB-14-e7858-s005.xlsx-28_Hsp90ivsBRAFi-Gene_names
Caption: ~7,000 proteins and ~15,500 phosphosites with a localization probability > 0.75 (Dataset EV2 and **EV3**)  Dataset EV3  Click here for additional data file
Genes (659): AAK1, ABCC4, ABCC5, ABLIM3, ABR, ACAP2, ACIN1, ACSS2, ADAM17, ADD3, ADGRG1, AFDN, AFF4, AGGF1, AHNAK, AHNAK2, AKAP11, AKAP12, AKAP13, AKT1S1, ALKBH5, AMOT, AMPD2, ANK2, ANKIB1, ANKRD17, ANKS1A, ARFGEF1, ARFGEF2, ARHGAP12, ARHGAP21, ARHGAP5, ARHGEF11, ARHGEF18, ARHGEF2, ARHGEF26, ARHGEF40, ARHGEF7, ARID1A, ARK2N, ARPC1B, ARRB1, ASAP1, ASF1A, ATL1, ATP11C, ATP7A, ATRX, ATXN2L, BAD, BAG3, BAZ2A, BBX, BCL7C, BCL9L, BIN1, BIRC7, BPTF, BRD1, BRD2, BRD4, BRD9, C11orf96, C1orf198, CALU, CAMK2D, CAMK4, CAMSAP1, CAPZA1, CARMIL1, CASC3, CASK, CAV1, CCDC86, CCDC88A, CCDC9, CCNL1, CD2AP, CD44, CDC42EP4, CDK12, CDK13, CDKN1B, CDS2, CEP170, CEP170B, CHAMP1, CHCHD6, CHD4, CHM, CHMP2B, CHMP4B, CHMP7, CIC, CLASP1, CLASP2, CLIP1, CLMN, CLTA, CNKSR3, CNP, COG4, CRTC3, CRYBG3, CSRP1, CTNND1, CUX1, DAB2, DBN1, DBP, DDX20, DDX21, DDX24, DDX42, DDX51, DENND4A, DENND4C, DGCR8, DIDO1, DMXL1, DNAJB6, DNAJC5, DNAJC6, DNAJC9, DNTTIP2, DOCK10, DOCK5, DOCK7, DPM1, DSG2, DTNB, DVL3, DYNC1I2, EEF1B2, EEF1D, EEIG2, EHBP1, EIF2S2, EIF3H, EIF4B, EIF4G3, ELF1, EMD, EML4, ENAH, ENO1, ENTREP1, EP300, EPB41L1, EPB41L3, EPRS1, EPS15L1, ERBIN, ERCC5, ESF1, EVA1A, EVI5, EYA4, F11R, F2R, FAM117B, FAM53C, FANCD2, FARP1, FARP2, FBRSL1, FBXW8, FCHO2, FGD6, FIP1L1, FKBP15, FLCN, FLYWCH2, FMN2, FMNL2, FNBP1L, FOXK1, FOXK2, FRMD4A, FRMD4B, FRYL, GAPDH, GAPVD1, GAREM1, GATAD2B, GEMIN7, GFPT1, GIGYF2, GIT1, GLCCI1, GNL1, GOLGA4, GOLGA5, GORASP1, GRAMD4, GTF3C1, GTF3C2, GTF3C3, GTF3C4, GTPBP1, H1-2, H1-5, HDAC5, HDGFL2, HEATR5B, HEATR6, HEXIM2, HIRIP3, HLA-A, HMGA2, HMOX1, HNRNPA3, HNRNPM, HSF1, HSP90AA1, HSPA4, HSPB1, HSPD1, HSPE1, HSPH1, HTATSF1, HUWE1, IFT43, IGF2BP2, IGF2R, IL16, ILF3, INPP5F, IQCB1, IRF2BP1, IRF2BP2, IRF2BPL, IRS2, ITFG2, ITPRID2, ITSN1, IVNS1ABP, IWS1, JOSD1, JPH1, JUN, KANSL1, KANSL3, KCNAB2, KDM5A, KHDRBS1, KIAA0930, KIDINS220, KIF13B, KIF1B, KIRREL1, KLC1, KLC4, KMT2B, KPNA3, L1CAM, LARP1, LARP4B, LAS1L, LDHB, LENG1, LIG1, LIMA1, LIMCH1, LIMD1, LMF2, LMNA, LMO7, LRBA, LRCH4, LRMDA, LSM14A, LUC7L3, LYSMD2, LYST, LZTS1, LZTS2, M6PR, MACF1, MACIR, MAP1B, MAP2, MAP3K11, MAP3K2, MAP4, MAP4K4, MAP4K5, MAPK1, MARCKS, MARCKSL1, MARF1, MARK2, MAST4, MBOAT7, MCAM, MCC, MCM2, MDH1, MECP2, MED24, MEF2D, METTL22, MGA, MICALL1, MIER1, MINK1, MLANA, MLF2, MLIP, MLPH, MME, MON1B, MORC2, MPHOSPH10, MPLKIP, MPRIP, MPZL1, MREG, MRGBP, MSH6, MSN, MTFR1, MTMR12, MTMR3, MTSS2, MYH9, MYLK, MYO18A, MYO5A, MYO9B, N4BP1, NAA15, NADK, NAP1L4, NAV3, NCBP1, NCKAP5L, NCOA3, NCOA7, NCOR2, NDE1, NDRG1, NDRG3, NEDD4L, NELFA, NF1, NFIC, NFYA, NHSL1, NIBAN1, NIFK, NIPBL, NOC2L, NOL8, NOP58, NR2C2, NR3C1, NRBP1, NSFL1C, NSRP1, NUFIP2, NUP214, NUP93, NUP98, OGFR, OSBP, OSBPL11, OSBPL3, OTUD3, OTUD7B, PABIR1, PABIR2, PACSIN3, PAK1, PAK4, PALM2AKAP2, PAM, PARD3, PAXBP1, PBRM1, PCDH7, PCDHGC3, PCF11, PCM1, PDE4D, PDS5A, PDS5B, PEA15, PEAK1, PEBP1, PEX1, PGK1, PGRMC2, PHF3, PHIP, PHLDB1, PHTF2, PI4K2A, PIGB, PIP4P2, PJA1, PKM, PKP4, PLCB3, PLEC, PLEKHA4, PLEKHA7, PLEKHG3, PLEKHM3, PLXNC1, PML, POGZ, POMT2, PPFIBP1, PPFIBP2, PPP1R8, PPP4R3A, PRICKLE2, PRKAR1A, PRKAR1B, PRKAR2A, PRKCD, PRKD1, PRKD3, PRKDC, PRP4K, PRPSAP2, PRRC2A, PRRC2B, PRRC2C, PRUNE2, PSIP1, PSMD2, PTPN12, PTPN14, PUM2, PXN, RAB11FIP1, RAB11FIP5, RAB32, RABEP1, RABGAP1, RABL6, RAD23B, RAD50, RAD9A, RAI14, RALBP1, RALGAPA1, RALGAPA2, RALGPS2, RANBP2, RAPGEF1, RB1CC1, RBL2, RBM14, RBM33, RBM34, RBM6, RCOR3, RELCH, REPS1, RFFL, RGS10, RHBDF2, RICTOR, RIPK2, RNF113A, RO60, ROBO1, RPS27, RPS3, RPTOR, RRBP1, RSRC2, RTN4, SACK1H, SAE1, SAFB, SAMHD1, SATB2, SCAF1, SCAF11, SCARF2, SCD, SCRIB, SCYL1, SDCBP, SDE2, SEC61B, SENP3, SEPTIN9, SETD1A, SH2D4A, SH3BP1, SH3BP5L, SH3KBP1, SH3PXD2A, SHC4, SHROOM2, SHTN1, SIN3B, SIPA1L1, SIPA1L2, SIPA1L3, SLC16A1, SLC1A1, SLC4A7, SLC6A15, SLC7A5, SLC7A6OS, SLK, SMARCA1, SMARCC1, SMARCC2, SMC5, SMG7, SMG9, SMIM1, SMN1, SND1, SNIP1, SNRNP70, SNTB1, SNTB2, SNX2, SORBS1, SORBS2, SORBS3, SOX10, SOX6, SPAG9, SPAST, SPATS2L, SPG21, SPIN1, SPR, SPRED2, SPTBN1, SQSTM1, SRFBP1, SRGAP2, SRPK2, SRRM1, SRRM2, SSBP3, SSH2, SSR3, STARD3NL, STAT1, STIM1, STK10, STK3, STRIP1, STX6, STX7, SUCO, SVIL, SYNRG, SYTL2, TAF3, TAMALIN, TANC1, TAOK3, TBC1D15, TBC1D2B, TBC1D4, TBC1D5, TBC1D9B, TBX2, TCEAL3, TCEAL4, TCF20, TESK2, TEX2, TFDP2, TFE3, TGFB1I1, TGS1, THOC2, THRAP3, TIAM1, TJP1, TK1, TLN1, TLN2, TMBIM1, TMCC1, TMEM51, TMF1, TMPO, TNIK, TNRC18, TOE1, TOM1, TOM1L1, TOMM22, TOP2A, TOP2B, TOR1AIP1, TP53BP1, TP53BP2, TPD52L1, TPI1, TPR, TRAFD1, TRIM2, TRIM28, TRIM56, TRIO, TRIP10, TRPS1, TSC22D4, TSLIG2, TTC14, UBAP2L, UBE2J1, UBE4B, UBR4, UBR5, UGP2, UPF3B, UPP1, USP13, USP24, USP34, USP4, USP47, UTP18, UTP20, UTP3, VAMP7, VAMP8, VAPB, VAT1, VCL, VPS13C, WAPL, WARS1, WDR20, WDR26, WDR77, XPC, XPO4, YAP1, YTHDF2, YY1, ZBTB21, ZBTB7A, ZC3H13, ZC3H4, ZC3HC1, ZEB2, ZFR, ZMYM4, ZNF106, ZNF446, ZNF609, ZNF768

Column: MSB-14-e7858-s005.xlsx-28_Hsp90ivsBRAFi-Gene_names_1
Caption: ~7,000 proteins and ~15,500 phosphosites with a localization probability > 0.75 (Dataset EV2 and **EV3**)  Dataset EV3  Click here for additional data file
Genes (675): AAK1, ABCC4, ABCC5, ABLIM3, ABR, ACAP2, ACIN1, ACSS2, ADAM17, ADD3, ADGRG1, AFDN, AFF4, AGGF1, AHNAK, AHNAK2, AKAP11, AKAP12, AKAP13, AKT1S1, ALKBH5, AMOT, AMPD2, ANK2, ANKIB1, ANKRD17, ANKS1A, ARFGEF1, ARFGEF2, ARHGAP12, ARHGAP21, ARHGAP5, ARHGEF11, ARHGEF18, ARHGEF2, ARHGEF26, ARHGEF40, ARHGEF7, ARID1A, ARK2N, ARPC1B, ARRB1, ASAP1, ASF1A, ATL1, ATP11C, ATP7A, ATRX, ATXN2L, BAD, BAG3, BAZ2A, BBX, BCL7C, BCL9L, BIN1, BIRC7, BMP2K, BPTF, BRD1, BRD2, BRD4, BRD9, C11orf96, C1orf198, CALU, CAMK2D, CAMK4, CAMSAP1, CAPZA1, CARMIL1, CASC3, CASK, CAV1, CCDC86, CCDC88A, CCDC9, CCNL1, CD2AP, CD44, CDC42EP4, CDK11B, CDK12, CDK13, CDKN1B, CDS2, CEP170, CEP170B, CHAMP1, CHCHD6, CHD4, CHM, CHMP2B, CHMP4B, CHMP7, CIC, CLASP1, CLASP2, CLIP1, CLMN, CLTA, CNKSR3, CNP, COG4, CRTC3, CRYBG3, CSRP1, CTNND1, CUX1, DAB2, DBN1, DBP, DDX20, DDX21, DDX24, DDX42, DDX51, DENND4A, DENND4C, DGCR8, DIDO1, DMXL1, DNAJB6, DNAJC5, DNAJC6, DNAJC9, DNTTIP2, DOCK10, DOCK5, DOCK7, DPM1, DSG2, DTNB, DVL3, DYNC1I2, EEF1B2, EEF1D, EEIG2, EHBP1, EIF2S2, EIF3C, EIF3H, EIF4B, EIF4G3, ELF1, EMD, EML4, ENAH, ENO1, ENTREP1, EP300, EPB41L1, EPB41L3, EPRS1, EPS15L1, ERBIN, ERCC5, ESF1, EVA1A, EVI5, EYA4, F11R, F2R, FAM117B, FAM120A, FAM53C, FANCD2, FARP1, FARP2, FBRSL1, FBXW8, FCHO2, FGD6, FIP1L1, FKBP15, FLCN, FLYWCH2, FMN2, FMNL2, FNBP1L, FOXK1, FOXK2, FRMD4A, FRMD4B, FRYL, GAPDH, GAPVD1, GAREM1, GATAD2B, GEMIN7, GFPT1, GIGYF2, GIT1, GLCCI1, GNL1, GOLGA4, GOLGA5, GORASP1, GRAMD4, GTF3C1, GTF3C2, GTF3C3, GTF3C4, GTPBP1, H1-2, H1-5, HDAC5, HDGFL2, HEATR5B, HEATR6, HEXIM2, HIRIP3, HLA-A, HMGA2, HMOX1, HNRNPA3, HNRNPM, HSF1, HSP90AA1, HSPA1B, HSPA4, HSPB1, HSPD1, HSPE1, HSPH1, HTATSF1, HUWE1, IFT43, IGF2BP2, IGF2R, IL16, ILF3, INPP5F, IQCB1, IRF2BP1, IRF2BP2, IRF2BPL, IRS2, ITFG2, ITPRID2, ITSN1, IVNS1ABP, IWS1, JOSD1, JPH1, JUN, KANSL1, KANSL3, KCNAB2, KDM5A, KHDRBS1, KIAA0930, KIDINS220, KIF13B, KIF1B, KIRREL1, KLC1, KLC4, KMT2B, KPNA3, L1CAM, LARP1, LARP4B, LAS1L, LDHB, LENG1, LIG1, LIMA1, LIMCH1, LIMD1, LMF2, LMNA, LMO7, LRBA, LRCH4, LRMDA, LSM14A, LUC7L3, LYSMD2, LYST, LZTS1, LZTS2, M6PR, MACF1, MACIR, MAP1B, MAP2, MAP3K11, MAP3K2, MAP4, MAP4K4, MAP4K5, MAPK1, MARCKS, MARCKSL1, MARF1, MARK2, MAST4, MBOAT7, MCAM, MCC, MCM2, MDH1, MECP2, MED24, MEF2D, METTL22, MGA, MIA2, MICALL1, MIER1, MINK1, MLANA, MLF2, MLIP, MLPH, MME, MON1B, MORC2, MPHOSPH10, MPLKIP, MPRIP, MPZL1, MREG, MRGBP, MSH6, MSN, MTFR1, MTMR12, MTMR3, MTSS2, MYH9, MYLK, MYO18A, MYO5A, MYO9B, N4BP1, NAA15, NADK, NAP1L4, NAV3, NCBP1, NCKAP5L, NCOA3, NCOA7, NCOR2, NDE1, NDRG1, NDRG3, NEDD4L, NELFA, NF1, NFIC, NFYA, NHSL1, NIBAN1, NIFK, NIPBL, NOC2L, NOL8, NOP58, NR2C2, NR3C1, NRBP1, NSFL1C, NSRP1, NUFIP2, NUP214, NUP93, NUP98, OGFR, OSBP, OSBPL11, OSBPL3, OTUD3, OTUD7B, PABIR1, PABIR2, PACSIN3, PAK1, PAK4, PALM2AKAP2, PAM, PARD3, PAXBP1, PBRM1, PCDH7, PCDHGC3, PCF11, PCM1, PDE4D, PDHA1, PDS5A, PDS5B, PEA15, PEAK1, PEBP1, PEX1, PGK1, PGRMC2, PHF3, PHIP, PHLDB1, PHTF2, PI4K2A, PIGB, PIP4P2, PJA1, PKM, PKP4, PLCB3, PLEC, PLEKHA4, PLEKHA7, PLEKHG3, PLEKHM3, PLXNC1, PML, POGZ, POMT2, PPFIBP1, PPFIBP2, PPP1R8, PPP4R3A, PRICKLE2, PRKAR1A, PRKAR1B, PRKAR2A, PRKCD, PRKD1, PRKD3, PRKDC, PRP4K, PRPSAP2, PRRC2A, PRRC2B, PRRC2C, PRUNE2, PSIP1, PSMD2, PTPN12, PTPN14, PUM2, PXN, RAB11FIP1, RAB11FIP5, RAB32, RABEP1, RABGAP1, RABL6, RAD23B, RAD50, RAD9A, RAI14, RALBP1, RALGAPA1, RALGAPA2, RALGPS2, RANBP2, RAPGEF1, RB1CC1, RBL2, RBM14, RBM33, RBM34, RBM6, RCAN3, RCOR3, RELCH, REPS1, RFFL, RGS10, RHBDF2, RICTOR, RIPK2, RNF113A, RO60, ROBO1, RPLP1, RPS27, RPS3, RPTOR, RRBP1, RSRC2, RTN4, SACK1H, SAE1, SAFB, SAMHD1, SATB2, SCAF1, SCAF11, SCARF2, SCD, SCRIB, SCYL1, SDCBP, SDE2, SEC61B, SENP3, SEPTIN9, SETD1A, SH2D4A, SH3BP1, SH3BP5L, SH3KBP1, SH3PXD2A, SHC4, SHROOM2, SHTN1, SIN3B, SIPA1L1, SIPA1L2, SIPA1L3, SLC16A1, SLC1A1, SLC4A7, SLC6A15, SLC7A5, SLC7A6OS, SLK, SMARCA1, SMARCC1, SMARCC2, SMC5, SMG7, SMG9, SMIM1, SMN1, SND1, SNIP1, SNRNP70, SNTB1, SNTB2, SNX2, SORBS1, SORBS2, SORBS3, SOX10, SOX6, SPAG9, SPAST, SPATS2L, SPG21, SPIN1, SPR, SPRED2, SPRR2D, SPTBN1, SQSTM1, SRFBP1, SRGAP2, SRPK2, SRRM1, SRRM2, SSBP3, SSH2, SSR3, ST13, STARD3NL, STAT1, STIM1, STK10, STK3, STMN1, STRIP1, STX6, STX7, SUCO, SVIL, SYNRG, SYTL2, TAF3, TAMALIN, TANC1, TAOK3, TBC1D15, TBC1D2B, TBC1D4, TBC1D5, TBC1D9B, TBX2, TCEAL3, TCEAL4, TCF20, TESK2, TEX2, TFDP2, TFE3, TGFB1I1, TGS1, THOC2, THRAP3, TIAM1, TJP1, TK1, TLN1, TLN2, TMBIM1, TMCC1, TMCC2, TMEM51, TMF1, TMPO, TNIK, TNRC18, TOE1, TOM1, TOM1L1, TOMM22, TOP2A, TOP2B, TOR1AIP1, TP53BP1, TP53BP2, TPD52L1, TPI1, TPR, TRAFD1, TRIM2, TRIM28, TRIM56, TRIO, TRIP10, TRPS1, TSC22D4, TSLIG2, TTC14, TUBA1B, TUBB4A, UBAP2L, UBE2J1, UBE4B, UBR4, UBR5, UGP2, UPF3B, UPP1, USP13, USP24, USP34, USP4, USP47, UTP18, UTP20, UTP3, VAMP2, VAMP7, VAMP8, VAPB, VAT1, VCL, VPS13C, WAPL, WARS1, WDR20, WDR26, WDR77, XPC, XPO4, YAP1, YTHDF2, YY1, ZBTB21, ZBTB7A, ZC3H13, ZC3H4, ZC3HC1, ZEB2, ZFR, ZMYM4, ZNF106, ZNF446, ZNF609, ZNF768

Column: MSB-14-e7858-s005.xlsx-28_BRAFi_Hsp90ivsBRAFi-Gene_names
Caption: ~7,000 proteins and ~15,500 phosphosites with a localization probability > 0.75 (Dataset EV2 and **EV3**)  Dataset EV3  Click here for additional data file
Genes (691): AAK1, ABCC4, ABCC5, ABLIM3, ACIN1, ACTL6A, ADD1, ADD3, ADGRG1, ADNP, AEBP2, AFDN, AGFG1, AHCTF1, AHNAK, AKAP11, AKAP12, AKAP13, AKAP8, AKT1, AKT1S1, ALDOA, ALKBH5, ALS2, AMPD2, ANK2, ANKRD12, ANKRD13D, ANKRD17, ANKS1A, ANTXR1, AP3B1, ARFGAP1, ARFGAP3, ARFGEF1, ARFGEF2, ARHGAP21, ARHGAP39, ARHGAP5, ARHGEF11, ARHGEF2, ARHGEF40, ARHGEF5, ARID4B, ARK2N, ARRB1, ASAP1, ASAP2, ASF1A, ATP11C, ATP2A2, ATP7A, ATRX, ATXN2L, BABAM1, BACC1, BAIAP2L2, BAP1, BAZ2A, BCKDHA, BCL2L13, BCL7C, BCL9, BCL9L, BCR, BDP1, BLOC1S3, BMS1, BRD8, BRD9, C17orf75, C1orf198, C1orf35, C2CD2, C2CD5, C9orf78, CA8, CABLES1, CALU, CAMK2D, CANX, CAPRIN2, CARHSP1, CARMIL1, CAV1, CCAR2, CCDC6, CCDC86, CCDC88A, CD2AP, CDC42BPA, CDC42BPB, CDC42EP4, CDK12, CDK13, CDK16, CDKN1B, CDV3, CENPU, CEP131, CEP170, CEP170B, CEP250, CEP43, CHAMP1, CHD3, CHD6, CHLSN, CHTF18, CIC, CLASP1, CLASP2, CLINT1, CLIP1, CLMN, CLN3, CLTA, CNNM3, CNNM4, CNOT12, COBLL1, COPA, COPS3, CREBBP, CTNND1, CTTN, CTTNBP2, CUL4A, CWC22, DAB2, DBN1, DCLK1, DCP1A, DCT, DDX1, DDX21, DDX24, DDX42, DDX51, DDX55, DDX59, DEK, DFFA, DGCR8, DHCR7, DHX16, DHX57, DIDO1, DKC1, DLC1, DMXL1, DNM1L, DOCK10, DOCK7, DPM1, DPYSL3, DSG2, DST, DSTYK, DTX3L, DVL3, DYNC1I2, EEF1D, EEF2K, EEIG2, EFR3B, EIF2S2, EIF4B, EIF4EBP1, EIF4ENIF1, EIF4G1, EIF4G2, EIF5B, EIF6, ELF1, EMD, EML4, EPB41L3, EPB41L5, EPRS1, EPS15, EPS8, ERCC5, ESF1, EVI5, FAM117B, FAM53B, FAM53C, FANCD2, FBXW8, FCHO2, FGD6, FIP1L1, FKBP15, FLCN, FLNA, FMN1, FMNL2, FNBP1L, FNDC3B, FOXD3, FOXK1, FRMD4A, FRMD4B, FUBP1, FUNDC2, FYTTD1, GAB1, GAPVD1, GAREM1, GATA4, GATAD2B, GCFC2, GFM1, GNL1, GPATCH2L, GRAMD4, GRB10, GTF2F1, GTF3C1, GTF3C3, GTF3C4, GTPBP1, GZF1, H1-10, H1-2, HBP1, HDAC1, HDAC2, HDAC4, HDAC5, HEATR6, HIRIP3, HLA-A, HMGA2, HNRNPA1, HNRNPM, HNRNPU, HP1BP3, HSF1, HSP90AA1, HSPA4, HSPB1, HTATSF1, HTT, IBTK, IFT43, IGF2BP2, IGF2R, IL16, IL1RAP, IQCB1, IQGAP1, IRF2BP1, IRF2BP2, IRF2BPL, IRS2, ITFG2, ITPR3, ITPRID2, ITSN1, ITSN2, IWS1, JOSD1, JPH1, KANK1, KANK2, KCNAB2, KDM5A, KDM6A, KHSRP, KIAA0930, KIF1B, KIFAP3, KIRREL1, KLC1, KMT2A, KPNA3, KTN1, LARP1, LARP7, LEO1, LIG1, LIMA1, LIMD1, LMNA, LMO7, LPIN3, LRRFIP1, LRWD1, LSM14A, LUC7L3, LYN, LYSMD2, LYST, LZTS1, M6PR, MAP1A, MAP1B, MAP3K11, MAP3K2, MAP4, MAP4K5, MAP7D1, MAPK1IP1L, MARCKS, MARCKSL1, MAST4, MATR3, MAVS, MBD3, MBP, MCAM, MCM2, MDC1, MECP2, MED1, MEF2A, MEPCE, METTL22, MFF, MIA3, MIB2, MICAL1, MICAL3, MICALL1, MIEF1, MIER1, MINK1, MIOS, MLANA, MLPH, MME, MORC2, MORC3, MPHOSPH10, MPHOSPH8, MPLKIP, MPRIP, MPZL1, MREG, MRGBP, MSH6, MSN, MTCH1, MTMR12, MTMR3, MTSS2, MYBBP1A, MYCBP2, MYH14, MYLK, MYO18A, MYO9B, NAA15, NAB2, NAP1L4, NAV3, NBN, NCBP1, NCOA3, NCOR1, NDC1, NDE1, NEDD1, NEDD4L, NFIC, NFIX, NFRKB, NHSL1, NHSL3, NIBAN1, NIBAN2, NIFK, NKTR, NOL8, NOP56, NOP58, NOTCH2, NPM1, NR3C1, NRBF2, NSFL1C, NSRP1, NUFIP2, NUP214, NUP50, NUP93, NUP98, OCA2, OGFR, OSBP, OSBPL11, OSBPL3, OSBPL9, OSTM1, OTUD3, OTUD7B, PABIR1, PABIR2, PACS2, PAK1, PALM2AKAP2, PARD3, PATL1, PBRM1, PCBP2, PCF11, PCM1, PCYT1A, PDE4D, PDLIM4, PDS5A, PDS5B, PEAK1, PEBP1, PELP1, PGRMC1, PHF3, PHIP, PHKA2, PHLDB1, PHRF1, PI4K2A, PIK3R4, PITPNM2, PJA1, PJA2, PLEC, PLEKHA4, PLEKHA7, PLEKHM3, PLXNC1, PNKP, PNN, POC5, POLR2A, PPA2, PPFIA1, PPFIBP1, PPFIBP2, PPP4R2, PRDM2, PRICKLE2, PRIMPOL, PRKAB1, PRKAR1A, PRKAR1B, PRKAR2A, PRKD3, PRKDC, PRP4K, PRPF38A, PRR12, PRRC2A, PRRC2B, PRRC2C, PRXL2C, PSMD2, PTMA, PTPN1, PTPN12, PTPRG, PWP1, PWWP2A, PXN, RAB11FIP5, RABEP1, RABGAP1, RABL6, RAD18, RAD23B, RAD9A, RALBP1, RALGAPA1, RALGAPA2, RAMAC, RANBP2, RB1CC1, RBM15B, RBM25, RBM6, RBMX, RELCH, REPS1, RER1, RGL3, RIOK2, RPAP3, RPRD2, RPS6KC1, RPTOR, RRAS2, RRBP1, RRP1B, RSF1, RSRC2, RTN4, RUFY3, RYBP, SACK1H, SAFB, SASH1, SCAF11, SCAP, SCARF2, SCD, SCML2, SCRIB, SDAD1, SDE2, SEC22B, SEC23IP, SEC31A, SENP3, SEPTIN6, SEPTIN9, SERBP1, SERINC1, SETX, SF3B1, SF3B2, SGTA, SH2B1, SH2D4A, SH3KBP1, SH3PXD2A, SHROOM1, SHTN1, SIN3A, SIPA1L1, SIPA1L2, SIRT1, SLC12A2, SLC12A4, SLC16A1, SLC1A1, SLC20A2, SLC23A2, SLC35B2, SLC39A3, SLC4A7, SLC6A15, SLC7A6OS, SLC9A1, SLTM, SMARCA4, SMARCC2, SMARCD2, SMC4, SMIM1, SNRNP70, SNTB1, SNTB2, SNX2, SNX27, SNX29, SON, SORBS1, SOX10, SOX13, SOX6, SP100, SP110, SPAG9, SPATS2L, SPG21, SPINDOC, SPR, SPTBN1, SQSTM1, SRFBP1, SRRM1, SRRM2, SSBP3, SSH2, STARD3NL, STAT1, STIM1, STIP1, STK10, STK11IP, STRIP1, STT3B, STX7, SUZ12, SVIL, SYNE2, SYNM, SYNRG, SYTL2, SZRD1, TAF7, TAGLN2, TAOK3, TBC1D10B, TBC1D15, TBC1D2, TBC1D2B, TBC1D4, TBC1D5, TBX2, TCEA1, TCF20, TCOF1, TERF2IP, TFDP1, TFDP2, THOC1, THRAP3, TIAM1, TJAP1, TJP1, TJP2, TK1, TMEM179B, TMEM51, TMF1, TNIK, TOE1, TOM1, TOP2A, TOP2B, TP53BP1, TP53BP2, TPD52L2, TPR, TRA2A, TRA2B, TRAK1, TRAPPC12, TRIM2, TRIM28, TRIM3, TRIOBP, TRIP10, TRPT1, TSC1, TSC22D4, TTC7B, TTF1, TTLL12, TTYH2, TXNRD3, UBA1, UBAP2L, UBE2J1, UBL4A, UBN1, UBR4, UBXN7, ULK3, UPF2, USP24, USP6NL, UTP18, VAMP7, VAMP8, VCL, VPS13D, VPS50, WAPL, WARS1, WBP11, WDR20, WDR26, WDR33, WRAP53, XPC, XPO4, XRN2, YAP1, YBX1, ZBTB17, ZBTB21, ZBTB7A, ZC3H14, ZC3HAV1, ZDHHC18, ZEB2, ZFC3H1, ZFR, ZKSCAN1, ZMYM3, ZNF148, ZNF358, ZNF608, ZNF609, ZNF768, ZRANB2, ZYX
